Source: Rummagene, which extracts columns of genes from supplementary tables. Genes are given as human symbols even where the study used another organism, and not in the table's order.

Genes (7): GNB5, GPR179, GRM6, LRIT3, RGS11, RGS7, TRPM1
Column: ijms-22-04424.nxml--Antibody
Caption: Primary antibodies used for immunostaining are listed in **Table 1**  Primary antibodies used in immunohistochemistry in this studyGNB5GPR179GRM6Lectin PNA 488 conjugateLRIT3PKCαRGS7RGS11TRPM1

Paper: PMC8122890
